Paper: PMC4472170
Source: Rummagene, which extracts columns of genes from supplementary tables. Genes are given as human symbols even where the study used another organism, and not in the table's order.

Column: 12864_2015_1624_MOESM19_ESM.xlsx-Table_S12-Unnamed_0
Genes (11): AMD1, CCT2, CCT4, GTF2H4, KRR1, MCM3, MCM7, NUBP1, RCC1, TPI1, XAB2
